Paper: PMC3896393
Source: Rummagene, which extracts columns of genes from supplementary tables. Genes are given as human symbols even where the study used another organism, and not in the table's order.

Column: pone.0085528.pdf-2-Unnamed_2
Genes (29): FASN, FABP3, GLDC, SCD, PACSIN3, FOXQ1, FGA, MS4A10, HMGCS2, PDE6A, C1QA, MEGF10, FGB, ESR1, IDI1, IGSF11, FRZB, BHMT, OXTR, TEX12, COL3A1, PSMB9, SDHD, CCL5, ACSM3, IFIT3, RAB33A, CDKN1A, TMPRSS9
